Paper: PMC3708725
Gene lists read by software from the paper's tables and supplementary files (Rummagene). Names were converted to human gene symbols, whatever the organism studied; row order is not kept.

Column: supp_E12-10-0737v1_mc-E12-10-0737-s02.xls-Top_Loadings-PC1--_including_genes_with_eigenvalues_down_to_an_absolute_value_of_4_0
Caption: Supplemental Materials
Genes (197): ACOX2, ACSL1, AKR1B1, AKR1C2, AKR1C3, ALDH1A3, ALDH3A1, ALOX15B, ASPM, ASS1, ATP9A, AURKA, AURKB, AXL, BIRC5, BUB1, CA12, CCDC34, CCL20, CCNA2, CCNB1, CCNB2, CCNF, CD59, CDC20, CDC25C, CDCA2, CDCA3, CDCA5, CDCA8, CDK1, CDKN3, CEACAM6, CENPA, CENPF, CENPM, CEP55, CFB, CFLAR, CHST15, CKAP2L, CKS1B, CKS2, CLDN1, COL7A1, COL8A1, COXFA4L3, CRELD2, CTSV, CXCL1, DCN, DHRS1, DLGAP5, DSC2, ERRFI1, FAP, FBXO32, FLNB, GBP2, GJB2, GRINA, H2AC18, H2AC20, H2BC12, H2BC5, HAS3, HMGB2, HMGN2, HMMR, HSD11B1, HSPA5, HSPB1, IFI27, IFI44, IFI6, IFIT1, IGFL1, IL1A, IL1B, IL32, IRF9, ITGA5, ITGAV, KIF11, KIF14, KIF20A, KIF20B, KIF23, KIF2C, KIFC1, KLK5, KLK7, KRT14, KRT16, KRT17, KRT6B, KRT6C, KYNU, LAMA3, LCN2, LMNB1, LOX, MAFB, MAOA, MFGE8, MMP9, MSLN, MTFP1, MTSS1, MUC1, MVP, MXD4, MYO1B, NCAPD2, NCCRP1, NDRG1, NEK2, NMU, NRBP2, NUDT1, NUSAP1, OAS2, OIP5, OLR1, OPLAH, OPTN, P3H2, PALLD, PBK, PDK4, PDPN, PDZK1IP1, PHGDH, PI3, PLCH2, PLK4, PLOD2, POC1A, PRC1, PRSS8, PSAT1, PSRC1, PTTG1, RARRES1, RFC5, RGS2, RRM1, S100A4, S100A7, S100A8, S100A9, S100P, SAA1, SACK1D, SAPCD2, SAT1, SBSN, SCG5, SDCBP2, SERPINA3, SERPINB1, SERPINE1, SERPINE2, SIRPA, SLC11A2, SLC39A14, SLC46A3, SLC7A2, SLPI, SMC4, SOD2, SPC24, SPDL1, SPRR1A, SPRR1B, SPRR2A, SPRR2D, SPRR2F, STC1, STMN1, SUSD2, TAP1, TAPBP, TGM2, TNIP1, TOP2A, TP53I3, TPX2, TRMT5, TROAP, TUBB3, TUFT1, TYMP, TYMS, UBE2C, UBE2L6, YPEL5

Column: supp_E12-10-0737v1_mc-E12-10-0737-s02.xls-Top_Loadings-PC2--_including_genes_with_eigenvalues_down_to_an_absolute_value_of_4_0
Caption: Supplemental Materials
Genes (142): ACLY, ACOX2, ADAM19, ADGRG1, ADIRF, AKR1B1, ALOX5AP, ANXA8L1, AOX1, BAMBI, BDKRB1, BHLHE40, BIRC3, C1orf116, C3, CAMK2B, CCL20, CCN1, CCN2, CCND2, CDH1, CEBPB, CFB, CLDN7, CNN3, COL17A1, COL4A1, COL7A1, CPVL, CSF3, CSRNP1, CTXN1, CXCL1, CXCL2, CXCL8, CYP1B1, CYTH1, DCN, DHCR7, DMBT1, EFNA1, F3, FASN, FGFBP1, FHOD3, FLRT3, FOSB, FOXQ1, FST, GBP2, GPX1, HES1, HMGB3, HMGCR, HMGCS1, HOXC6, HSD17B2, HSF2BP, HSPA5, IDI1, IFI27, IFI6, IFITM2, IFITM3, IFNGR1, IL1A, IL1B, IL24, IL32, IRAK2, JUN, KLK5, KPNA2, KRT5, KRT8, KYNU, LAMB3, MAFB, MAL2, MAOA, MFGE8, MSMO1, MT1F, MT1X, MTSS1, MUC1, NEK2, NET1, NFKB2, NFKBIZ, NQO1, NREP, PALLD, PER2, PHGDH, PHLDB1, PI3, PID1, PIM1, PLAU, PMEPA1, RELB, RND3, ROS1, S100A8, S100A9, SAA1, SAT1, SCD, SCD5, SCG5, SCNN1G, SERPINB2, SERPINE2, SFRP1, SH3BP4, SIK1, SLC25A23, SLC38A2, SLC46A3, SLIT2, SOD2, SOX9, SPINK6, SPRY4, SQLE, SQSTM1, SRGAP3, SRGN, TACSTD2, TAGLN, TAP1, TFRC, THBS1, TNFAIP3, TNIP1, TNNI2, TUFT1, TXNIP, TXNRD1, UBE2C, ZBED2

Column: supp_E12-10-0737v1_mc-E12-10-0737-s01.xls-RankProd-TABLE_S1
Caption: Supplemental Materials
Genes (165): ACSL1, AKR1B1, AKR1C2, AKR1C3, ALDH1A3, ALOX15B, AOX1, ASS1, ATP9A, BIRC3, C3, CA12, CCDC9B, CCL20, CD24, CD59, CEACAM6, CFB, CFLAR, CLDN1, COL8A1, COXFA4L3, CRELD2, CTSC, CXCL1, CXCL16, CXCL8, CYB5R1, CYP1B1, DCN, DHRS1, DNER, DSC2, EPAS1, FAP, FGFR3, FLNB, FLRT3, GBP2, GJB2, GPRC5A, GRINA, H1-2, H2AC18, H2AC20, H2BC12, H2BC5, HAS3, HFE, HSD11B1, HSD17B2, HSPA5, HSPB1, IFI27, IFI44, IFI6, IFNGR1, IGFBP3, IGFL1, IL1A, IL1B, IL32, IRAK2, IRF9, ITGA5, ITGAV, KANK4, KLK5, KLK7, KRT14, KRT16, KRT17, KRT6B, KRT6C, KYNU, LAMA3, LAMB3, LAMC2, LCN2, LOX, LPXN, MAFB, MAOA, MFGE8, MMP7, MMP9, MSLN, MTSS1, MUC1, MVP, MYO1B, NDRG1, NRBP2, NRCAM, OAS2, OLR1, OPLAH, OPTN, P3H2, PDPN, PDZK1IP1, PERP, PHF11, PI3, PLOD2, PMEPA1, PRSS8, RARRES1, RGS2, ROS1, RRAS, S100A4, S100A7, S100A8, S100A9, S100P, SAA1, SAA2, SAA4, SACK1A, SAT1, SBSN, SCG5, SDCBP2, SELENOM, SERPINA3, SERPINB1, SERPINB2, SERPINB7, SERPINE1, SERPINE2, SIPA1L2, SIRPA, SLC11A2, SLC22A5, SLC39A14, SLC39A8, SLC46A3, SLC7A2, SLPI, SOD2, SPINK6, SPRR1A, SPRR1B, SPRR2A, SPRR2D, SPRR2F, SQOR, SRGN, STAT4, SUSD2, TAGLN, TAP1, TAPBP, TFRC, TGM1, TGM2, TIMP2, TMEM132A, TNIP1, TP53I3, TPM1, TUBB3, UBE2L6, YPEL5

Column: supp_E12-10-0737v1_mc-E12-10-0737-s01.xls-RankProd-Unnamed_3
Caption: Supplemental Materials
Genes (50): AKR1B1, AOX1, BAMBI, BDKRB1, BIRC3, CCL20, CFB, COL17A1, COL8A1, CSF3, CXCL1, CXCL2, CXCL8, CYP1B1, DCN, EPAS1, FLRT3, HSD17B2, IFI6, IGFBP3, IL1A, IL1B, IL24, IL32, INF2, IRAK2, KRT6B, KYNU, LAMB3, LAMC2, LCN2, MAFB, MAOA, NFKBIZ, NRCAM, PHLDA1, PI3, S100A8, S100A9, SAA1, SAT1, SCNN1G, SERPINB2, SMTN, SOD2, SPINK6, SQSTM1, SRGN, TNIP1, TXNRD1

Column: supp_E12-10-0737v1_mc-E12-10-0737-s01.xls-RankProd-Unnamed_6
Caption: Supplemental Materials
Genes (39): ACOX2, ASNS, AURKA, AURKB, AXL, BUB1, CAMK2B, CCNA2, CCNB2, CDC20, CDKN3, CENPA, CENPF, CKS2, DLGAP5, FOSB, HMMR, KIF20A, MCL1, MTFP1, NCAPD2, NEK2, NME1, NMU, NUDT1, NUSAP1, PBK, PHGDH, PRC1, PSAT1, PSRC1, PTTG1, SACK1D, SAPCD2, SPC24, TNNI2, TOP2A, TPX2, TRMT5

Column: supp_E12-10-0737v1_mc-E12-10-0737-s01.xls-RankProd-Unnamed_9
Caption: Supplemental Materials
Genes (46): ACLY, ACOX2, ACSL4, ADGRG1, ATF3, BHLHE40, CAMK2B, CCN1, CCN2, CDH1, COL7A1, CPVL, CSRNP1, CTXN1, DHCR7, DMBT1, EFNA1, FASN, FDFT1, FGFBP1, FOSB, GBP2, HMGB3, HMGCS1, IDI1, IFITM3, JUN, KRT8, LSS, MAL2, MSMO1, NUAK2, PCCA, PER2, PHGDH, PLAU, RND3, SCD, SFRP1, SLC25A23, SOX9, SRGAP3, TCEA2, THBS1, TNNI2, TUFT1

Column: supp_E12-10-0737v1_mc-E12-10-0737-s01.xls-LIMMA_IKBsr_Exp-Unnamed_2
Caption: Supplemental Materials
Genes (326): A4GALT, ABLIM2, ACOX2, ACSL1, ACSL5, AKR1B1, AKR1B10, AKR1C2, AKR1C3, ALOX15B, ANXA8, AOX1, AQP9, ARHGAP19, ASNS, ASS1, ATL1, ATP2B4, ATP9A, AXL, BBOX1, BIRC3, BMP1, BMP2, C1QTNF1, C1R, C1S, C3, CA12, CAMK2B, CCDC34, CCDC9B, CCL20, CCL5, CCNB1, CCNF, CD59, CDC25C, CDCA2, CDCA3, CDKN1C, CDKN3, CEACAM6, CENPA, CENPF, CENPM, CFB, CFLAR, CGN, CHI3L2, CHST15, CKS2, CLCF1, CLDN1, CLIC3, CNTNAP1, COL16A1, COL7A1, COL8A1, COXFA4L3, CRELD1, CRELD2, CRYAB, CSF3, CTSC, CXCL1, CXCL10, CXCL2, CXCL8, CYBRD1, CYP1B1, CYP26A1, CYP4V2, DAW1, DCBLD1, DCN, DEPDC1B, DEPP1, DHRS1, DLGAP5, DMBT1, DNER, DSCC1, DUT, EBI3, EFNA1, ETV4, FAP, FBLN5, FBXO2, FBXO32, FCMR, FGF2, FLRT3, FLVCR2, GABRA2, GBP2, GJB2, GLS2, GRINA, GSN, GTSE1, H1-2, H2AC18, H2AC20, H2AC6, H2BC12, H2BC5, H2BC9, HAS3, HFE, HIF1A, HIPK2, HLA-F, HMGB2, HMGN2, HMMR, HNRNPA3, HRK, HSD11B1, HSD17B2, HSPA5, IFI27, IFI35, IFI44, IFI44L, IFI6, IGFBP3, IGFL1, IKBKE, IL1A, IL1B, IL24, IL32, IL33R, IL7R, INPP5D, IRAK2, IRF9, ITGA5, ITGAV, ITGB6, ITPKA, KANK4, KIAA0513, KIF14, KIF18A, KIF23, KIF2C, KLK10, KLK5, KLK7, KRT14, KRT16, KRT17, KRT6B, KRT6C, KRT86, KYNU, LAMA3, LAMB3, LAMC2, LBH, LCN2, LGALS3, LOX, LPXN, LSS, LTB, MAFB, MALL, MAOA, MAP1B, MAP1LC3A, MAPK8IP3, MAST4, MFAP5, MFGE8, MGLL, MGP, MME, MMP10, MMP7, MMP9, MRGPRX3, MSLN, MT1F, MT1X, MTFP1, MTSS1, MUC1, MVP, MYO1B, NAB1, NASP, NCCRP1, NDRG1, NEK2, NFKBIZ, NMU, NRBP2, NRCAM, NUCB2, NUDT1, NUF2, OAS2, OIP5, OLR1, OPLAH, OPN3, OPTN, P3H2, PALLD, PANX2, PARP10, PARP3, PARPBP, PBK, PDPN, PDZK1IP1, PEG10, PHACTR3, PHGDH, PI3, PID1, PLAAT4, PLD5, PRKAG2, PRSS8, PSAT1, PSMB9, PSRC1, PTTG1, RABAC1, RAD51C, RARRES1, RGCC, RGS2, RIPOR2, ROS1, RRAS, S100A4, S100A7, S100A8, S100A9, SAA1, SAA2, SAA4, SACK1A, SACK1D, SAPCD2, SAT1, SCG5, SCNN1B, SELENOM, SEMA3C, SERPINA1, SERPINA3, SERPINB1, SERPINB2, SERPINB4, SERPINB7, SERPINE1, SERPINE2, SGPP2, SIPA1L2, SIRPA, SKA3, SLC11A2, SLC22A5, SLC2A5, SLC2A6, SLC39A14, SLC39A8, SLC43A2, SLC46A3, SLC7A2, SLPI, SNCAIP, SOD2, SORBS2, SORT1, SOX7, SPINK6, SPRR1A, SPRR1B, SPRR2A, SPRR2D, SPRR2F, SQOR, SRGN, STARD10, STAT4, STMN1, STRA6, SUSD2, TAP1, TAPBP, TAPBPL, TFRC, TGM1, TGM2, TIMP2, TINF2, TIPE3, TMEM132A, TNFAIP3, TNFRSF14, TNFRSF6B, TNIP1, TNNI2, TP53I3, TPM1, TPST1, TRMT5, TUBB3, TUFT1, UBA7, UBE2L6, VAMP5, VPS9D1, VSTM2L, YPEL5, ZBTB16, ZC3H12A, ZSWIM4

Column: supp_E12-10-0737v1_mc-E12-10-0737-s01.xls-LIMMA_Combined_Dataset-_IKBsr-LIMMA_analysis_of_samples_1-23_in_GEO_database_4_biological_experiments; supp_E12-10-0737v1_mc-E12-10-0737-s01.xls-LIMMA_Combined_Dataset-Unnamed_1
Caption: Supplemental Materials
Genes (154): ADM, ALOX15B, AOX1, ASS1, ATP2B4, ATP9A, C1QTNF1, C3, CA12, CCDC9B, CCL20, CD59, CFB, CFLAR, CLDN1, CLIC4, COL17A1, COL7A1, COL8A1, COXFA4L3, CRELD2, CTSC, CXCL1, CYB5R1, CYP1B1, DCN, DHRS1, DNER, EPAS1, FAP, FLNB, FLRT3, FSTL3, GBP2, GPRC5A, GRINA, H1-2, H2AC18, H2AC20, H2BC12, H2BC5, HAS3, HFE, HSD11B1, HSD17B2, HSPA5, HSPB1, IFI27, IFI44, IFI6, IGFBP3, IGFL1, IL1A, IL1B, IL32, ITGA5, ITGAV, KANK4, KLK5, KLK7, KRT16, KRT17, KRT6B, KRT6C, KYNU, LAMA3, LAMB3, LAMC2, LCN2, LOX, LPXN, MAFB, MALL, MFGE8, MMP7, MMP9, MSLN, MT1F, MT1X, MTSS1, MUC1, MVP, MYO1B, NCCRP1, NDRG1, NRBP2, NRCAM, OLR1, OPLAH, OPTN, P3H2, PALLD, PDPN, PDZK1IP1, PI3, PLD5, PLOD2, PRSS8, PTTG1IP, RARRES1, RGS2, ROS1, RRAS, S100A4, S100A7, S100A8, S100A9, S100P, SAA1, SAA2, SAA4, SACK1A, SAT1, SELENOM, SEMA3C, SERPINA3, SERPINB1, SERPINB2, SERPINB7, SERPINE1, SERPINE2, SIPA1L2, SIRPA, SLC22A5, SLC39A14, SLC39A8, SLC46A3, SLC7A2, SLPI, SOD2, SPINK6, SPRR1A, SPRR1B, SPRR2A, SPRR2D, SPRR2F, SQOR, STAT4, SUSD2, TAGLN, TAP1, TAPBP, TFRC, TGM1, TGM2, TIMP2, TMEM132A, TNIP1, TP53I3, TPM1, TUBB3, TYMP, UBE2L6, YPEL5

Column: supp_E12-10-0737v1_mc-E12-10-0737-s01.xls-LIMMA_Combined_Dataset-Unnamed_8
Caption: Supplemental Materials
Genes (34): ACOX2, ASNS, AURKA, AURKB, AXL, BUB1, CAMK2B, CCNB2, CDC20, CDKN3, CENPA, CENPF, CKS2, DLGAP5, HMGN2, HMMR, KIF20A, KIF2C, MTFP1, NCAPD2, NMU, NUDT1, PARPBP, PBK, PHGDH, PPIH, PSAT1, PSRC1, PTTG1, SACK1D, SPC24, TNNI2, TOP2A, TRMT5

Column: supp_E12-10-0737v1_mc-E12-10-0737-s01.xls-LIMMA_Combined_Dataset-Unnamed_18
Caption: Supplemental Materials
Genes (28): AOX1, BAMBI, BDKRB1, BIRC3, COL17A1, CSF3, CXCL1, CXCL2, EPAS1, FLRT3, HSD17B2, IFNGR1, IL1A, IL24, IL32, IRAK2, KYNU, MAFB, NFKBIZ, NRCAM, PI3, RELB, ROS1, SAT1, SMTN, SOD2, SPINK6, TNIP1

Column: supp_E12-10-0737v1_mc-E12-10-0737-s01.xls-LIMMA_Combined_Dataset-Unnamed_25
Caption: Supplemental Materials
Genes (24): ACOX2, ADGRG1, CD9, CLDN7, COBL, CPVL, CTXN1, DHCR7, DMBT1, FASN, FDFT1, FGFBP1, HMGCS1, IDH1, IDI1, IFITM2, IFITM3, KRT8, MSMO1, PC, SCD, SLC25A23, TCEA2, TNNI2

Column: supp_E12-10-0737v1_mc-E12-10-0737-s01.xls-LIMMA_Combined_Dataset_2-Analysis_of_samples_1-23_in_GEO_database_4_biological_experiments
Caption: Supplemental Materials
Genes (191): ACOX2, ADM, ALOX15B, AOX1, ASNS, ASS1, ATP2B4, ATP9A, AURKA, AURKB, AXL, BUB1, C1QTNF1, C3, CA12, CAMK2B, CCDC34, CCDC9B, CCL20, CCNB2, CD59, CDC20, CDKN3, CENPA, CENPF, CFB, CFLAR, CKS2, CLDN1, CLIC4, COL17A1, COL7A1, COL8A1, COXFA4L3, CRELD2, CTSC, CXCL1, CYB5R1, CYP1B1, DCN, DHRS1, DLGAP5, DNER, EPAS1, FAP, FLNB, FLRT3, FSTL3, GBP2, GPRC5A, GRINA, H1-2, H2AC18, H2AC20, H2BC12, H2BC5, HAS3, HFE, HMGN2, HMMR, HSD11B1, HSD17B2, HSPA5, HSPB1, IFI27, IFI44, IFI6, IGFBP3, IGFL1, IL1A, IL1B, IL32, ITGA5, ITGAV, KANK4, KIF20A, KIF2C, KLK5, KLK7, KRT16, KRT17, KRT6B, KRT6C, KYNU, LAMA3, LAMB3, LAMC2, LCN2, LOX, LPXN, MAFB, MALL, MFGE8, MMP7, MMP9, MSLN, MT1F, MT1X, MTFP1, MTSS1, MUC1, MVP, MYO1B, NCAPD2, NCCRP1, NDRG1, NEK2, NMU, NRBP2, NRCAM, NUDT1, OLR1, OPLAH, OPTN, P3H2, PALLD, PARPBP, PBK, PDPN, PDZK1IP1, PHGDH, PI3, PLD5, PLOD2, PPIH, PRSS8, PSAT1, PSRC1, PTTG1, PTTG1IP, RARRES1, RGS2, ROS1, RRAS, S100A4, S100A7, S100A8, S100A9, S100P, SAA1, SAA2, SAA4, SACK1A, SACK1D, SAT1, SELENOM, SEMA3C, SERPINA3, SERPINB1, SERPINB2, SERPINB7, SERPINE1, SERPINE2, SIPA1L2, SIRPA, SLC22A5, SLC39A14, SLC39A8, SLC46A3, SLC7A2, SLPI, SOD2, SPC24, SPINK6, SPRR1A, SPRR1B, SPRR2A, SPRR2D, SPRR2F, SQOR, SRGN, STAT4, SUSD2, TAGLN, TAP1, TAPBP, TFRC, TGM1, TGM2, TIMP2, TMEM132A, TNIP1, TNNI2, TOP2A, TP53I3, TPM1, TRMT5, TUBB3, TYMP, UBE2L6, YPEL5
